Source: Rummagene, which extracts columns of genes from supplementary tables. Genes are given as human symbols even where the study used another organism, and not in the table's order.

Genes (16): CD274, FOLH1, CDH17, CD47, EGFR, CD22, GPC2, GPC1, CD19, ERBB2, CD7, CD70, CD276, FGFR4, KDR, ENTPD1
Column: 40364_2025_Article_755.nxml-Table_2-Target

Paper: PMC11899093
